Paper: PMC12404934
Gene lists read by software from the paper's tables and supplementary files (Rummagene). Names were converted to human gene symbols, whatever the organism studied; row order is not kept.

Column: fimmu-16-1559220.nxml-Table_1-Gene
Genes (8): ATP7A, ATP7B, DLST, GCSH, GLS, NFE2L2, NLRP3, SLC25A3
